Paper: PMC11630641
Source: Rummagene, which extracts columns of genes from supplementary tables. Genes are given as human symbols even where the study used another organism, and not in the table's order.

Column: mmc8.xlsx-Contaminants-Unnamed_1
Genes (26): FLG FLG2 HRNR KRT1 KRT10 KRT13 KRT14 KRT16 KRT17 KRT2 KRT23 KRT31 KRT33B KRT36 KRT4 KRT5 KRT6A KRT6B KRT71 KRT77 KRT78 KRT80 KRT84 KRT85 KRT86 KRT9

Column: mmc8.xlsx-Human_1000cell_NOT_identified-Unnamed_1
Genes (866): AAAS AACS ABCA13 ABCA7 ABCB7 ABCC2 ABCD1 ABCD3 ABHD12 ABHD16A ABHD17A ABHD17B ACAD8 ACADSB ACSF3 ACY1 ADAM15 ADAM17 ADAP1 ADCY7 ADGRE1 ADGRG1 AFDN AFTPH AGK AGO4 AGPAT3 AKAP17A AKR1C1 AKT1 AKT2 ALDH1A1 ALDH1B1 ALG1 ALG11 ALG13 ALG3 ANAPC4 ANKMY2 ANKRD27 AP1S1 AP4E1 AP4S1 APOBEC3G APP APPL2 APTX ARB2A ARFGEF1 ARHGAP12 ARHGEF7 ARID4A ARIH2 ARSD ASF1B ASPH ATAD2 ATG16L2 ATG4B ATG4C ATL2 ATP13A2 ATP23 ATP2B1 ATP2C1 ATP5MJ ATP6V0C ATP8B4 ATP9A ATRX ATXN1 ATXN3 AUP1 B3GNT2 B3GNT8 BABAM1 BACH1 BAG1 BAG5 BANP BAZ1A BCAT1 BCAT2 BCKDHA BCL2L13 BECN1 BLOC1S1 BLOC1S4 BLTP3B BMI1 BORCS5 BPGM BPNT2 BPTF BRAF BRPF1 BTF3L4 BUD13 C1orf50 C2CD5 C2orf69 CALML5 CALU CAMK2D CAPN3 CARM1 CASP6 CASP9 CASS4 CCDC69 CCM2 CCN3 CD2BP2 CD5 CD8A CD9 CDC34 CDC40 CDC73 CDIPT CDK7 CDK8 CDK9 CEACAM21 CEACAM4 CEBPE CENPA CENPB CENPV CEP192 CEP43 CFAP20 CFHR5 CHAMP1 CHD2 CHID1 CHM CHMP3 CHPF2 CHST11 CHSY1 CHURC1 CIAO3 CISD1 CLEC2B CLEC4C CLN5 CLPB CLPTM1L CMC2 CMC4 CMTR1 CNIH4 CNOT3 CNOT6L CNOT9 CNTRL COL1A1 COMMD7 COQ5 COQ7 COQ8A COX7B CPB2 CPD CPSF4 CPTP CRAT CREBBP CRELD2 CRIP1 CRYGD CSNK1A1 CSNK1D CSNK1G1 CSNK2B CST4 CTDSP1 CTR9 CTSL CUL4A CXCL12 CYTH2 DCTN5 DCTN6 DDB2 DDX41 DENND1A DEPDC5 DFFA DGUOK DHODH DHX8 DIDO1 DIS3L2 DMAP1 DMXL1 DMXL2 DNAJA3 DNAJB14 DNAJB2 DNAJC1 DNAJC10 DNAJC11 DNAJC19 DNAJC2 DNAJC21 DNASE1L1 DNM3 DOK1 DPEP2 DPP4 DPY19L1 DUSP22 DYNLL1 DYNLRB1 DYNLT1 DYNLT3 ECE1 EED EFEMP1 EIF1AY EIF2B3 EIF4E3 ELAPOR1 ELL ELP1 ELP3 ELP4 EMC1 EMC10 EMC8 ENO2 ENO3 EPC1 EPG5 EPM2AIP1 ERAP2 ERC2 ERCC3 ERG ERGIC1 ERGIC2 ERGIC3 ERI1 ERLEC1 ERVV-1 EXOSC4 EXOSC7 EXOSC9 FADD FAHD1 FAM76B FAM91A1 FAS FBXL20 FBXO3 FBXO45 FBXO7 FBXW2 FBXW5 FCGBP FCHO2 FCHSD1 FGGY FHIT FHL1 FHOD1 FIG4 FNDC3A FSTL3 FUNDC2 FUT7 FXR1 FXR2 G3BP2 GABARAPL1 GADD45GIP1 GALNT10 GALNT3 GCN1 GDE1 GEMIN5 GFM2 GIGYF2 GIT1 GLT1D1 GNB4 GNPAT GOLGA4 GOLGA5 GORASP1 GPAA1 GPKOW GPR107 GPR132 GRAMD1A GRIK3 GRPEL1 GSDMA GSTM2 GTF3C2 GTF3C5 GTPBP2 GUK1 H2BC12L H3-3B HACD2 HACD3 HACL1 HACL2 HAT1 HAUS6 HBG1 HDAC3 HDAC6 HECTD1 HELZ2 HGF HGFAC HGSNAT HIKESHI HINT2 HLA-DRA HLA-DRB5 HMOX2 HNMT HPF1 HPR HSPA13 HSPA14 HSPA6 HTRA2 HTT HYI IDUA IFI30 IFIT2 IFITM1 IGF1R IGFALS IGFBP3 IGFBP7 IK IL1R2 IL2RG IL36G ILKAP INPP5A INPPL1 INTS1 INTS11 INTS13 INTS5 IRF2 IRF2BPL IRF9 ITCH ITFG1 ITGA6 ITPRIP IVNS1ABP JUNB KCNK6 KDM1B KDM3B KEAP1 KHNYN KIAA0513 KIN KLC4 KLHL36 KRT23 KRT31 KRT36 KRT71 KRT84 KRT85 KRTAP13-2 KYAT3 LAPTM5 LARP1 LDAH LEMD3 LETM1 LGALS8 LGMN LIG1 LILRA5 LIMK2 LIN7A LOC102724971 LPIN2 LRCH1 LRP10 LRPPRC LRRK1 LSM14A LYAR MACF1 MACROH2A2 MAFG MAN1A1 MAP2K7 MAPKAP1 MASP1 MAZ MBD1 MBL2 MBOAT1 MBOAT2 MBP MBTD1 MCCC2 MCMBP MDC1 MED4 MED6 MEN1 METTL3 MFAP1 MGAT2 MGAT5 MICAL2 MICU2 MILR1 MINK1 MIS12 MMAA MMGT1 MMUT MORF4L1 MPEG1 MPPE1 MROH1 MRPL15 MRPL17 MRPL21 MRPL40 MRPS16 MRPS7 MSH6 MSL2 MSL3 MST1 MT-CO3 MT-ND5 MTF1 MTFMT MTHFR MTM1 MTMR12 MTOR MVD MYRF NAA10 NABP1 NAGLU NAIP NASP NAXD NCAM1 NCAPD2 NCAPH NCOA2 NCOA4 NCOA7 NCOR1 NDRG1 NDRG3 NDST1 NDUFA12 NDUFA6 NDUFAB1 NDUFB5 NDUFB8 NDUFB9 NDUFS2 NDUFS4 NDUFS7 NECTIN1 NEDD1 NEDD4L NEDD9 NFS1 NFXL1 NGLY1 NINJ1 NIPBL NISCH NME4 NMRAL1 NOP10 NOTCH2 NPC1 NR2C2AP NRM NSD3 NSUN5 NT5DC3 NUDT16 NUDT16L1 NUP107 NUP153 NUP160 NUP188 NUP85 ODF2 ORM2 OS9 OSTM1 OXER1 OXSM P2RY8 PAK1IP1 PAM PANK4 PARP14 PARS2 PCCA PCDHB2 PCYT1A PDE12 PDE6D PDLIM1 PDP1 PDPR PDXDC1 PEAK3 PECR PELI1 PELI2 PF4 PFDN1 PFKP PHACTR2 PHF1 PHF3 PHF6 PI4KA PIAS1 PIGU PIK3R5 PIP PITRM1 PKN2 PLCB3 PLEKHG3 PLEKHO1 PLGRKT PMPCA PMPCB PMVK PNPLA2 PNPLA6 POF1B POLDIP3 POLR2J POM121C PON2 PPIL2 PPIL4 PPM1H PPP1R10 PPP3R1 PPP4R2 PPT1 PRIM2 PRKAB1 PRKRA PRMT1 PRMT2 PRNP PROC PRP4K PRPF38A PRPF38B PRUNE1 PSEN1 PSME4 PTAFR PTBP2 PTGES PTGES2 PTGR2 PTPRA PTRH2 PTRHD1 PUDP PXK PZP QPCTL QTRT1 RAB22A RAB28 RABEPK RABGAP1L RABGEF1 RABL3 RAC3 RALGAPB RANBP10 RARRES2 RASSF3 RBM10 RBM17 RBM42 RBM47 RBMS1 RCOR3 RDH11 REEP4 RERE RETREG3 RFC5 RHBDF2 RHOC RILPL1 RNF114 RNF123 RNF126 RNF13 RNF149 RNF167 RNF2 RPA2 RPA3 RPE RPL36A RPS27L RPS28 RPS6KB2 RRAGA RRAS RRM1 RRM2B RSBN1L RTRAF RUSF1 S100A10 S1PR4 SAA1 SAA4 SAE1 SAMSN1 SAP30L SBF1 SCAF4 SCAMP1 SCPEP1 SCRIB SCYL2 SDF2 SEC23B SEC24B SELENOH SELENOO SELPLG SENP8 SEPSECS SERF2 SERPINA10 SERPINA5 SERPINA6 SERPINB2 SF3A2 SF3B5 SFXN2 SH2D3C SHC1 SIAE SIDT2 SIGIRR SIGLEC10 SIGMAR1 SIRT6 SLA SLC12A4 SLC12A9 SLC15A3 SLC17A5 SLC25A19 SLC25A44 SLC25A52 SLC30A1 SLC36A1 SLC4A2 SLC8B1 SMAD2 SMAD4 SMARCB1 SMARCC1 SMC5 SMC6 SMG5 SMG8 SMPD4 SMS SNRK SNRPC SNRPF SNX13 SNX20 SNX4 SOAT1 SP110 SPAG7 SPATA13 SPG11 SPP2 SPPL2B SPRYD3 SRA1 SRRM1 SRSF10 SSH1 STAM STARD10 STARD3 STARD5 STAT2 STK11IP STK3 STRIP1 STRN4 STX8 SULF2 SUMF1 SUSD1 SUSD3 SUZ12 TAB1 TACO1 TAX1BP3 TBC1D10A TBC1D10B TBC1D22B TBC1D5 TBL1X TBL2 TCEAL5 TERF1 TERF2 TERF2IP TFCP2 TFEC TGFBR2 TGM1 TGOLN2 THOC1 THOC3 THOC7 THUMPD3 TIMCC TIMM50 TK2 TLR1 TLR4 TM6SF1 TM7SF3 TM9SF4 TMED3 TMEM106B TMEM14C TMEM151A TMEM165 TMEM192 TMEM70 TMF1 TMLHE TMPPE TMX4 TNFRSF14 TNFRSF1A TOMM40 TOR1AIP2 TOR2A TOX4 TPCN2 TPM2 TPST2 TRAF2 TRAF6 TRANK1 TRAP1 TRAPPC10 TRAPPC13 TRAPPC2 TRAPPC2L TRIM26 TRIM4 TRIP11 TRIP12 TRIP13 TRPV2 TSC1 TSC2 TSLIG1 TSLIG3A TTC38 TTN TTPAL TUBGCP3 TWF1 TXLNA TYK2 TYROBP UBA52 UBE2A UBE2D2 UBE2F UBE2H UBE2J1 UBE2Q1 UBE4B UBL3 UBQLN4 UBR1 UBR2 UBTD1 UGCG USE1 USP19 USP6 VIPAS39 VPS37C WASHC2C WDFY3 WDR13 WDR33 WDR41 WDR45B WDR59 WDR7 WDR70 YEATS4 YIPF5 YIPF6 YOD1 YPEL5 YTHDC1 ZBED1 ZBTB34 ZBTB7B ZC3H11A ZC3H12A ZC3H18 ZC3H4 ZCCHC17 ZDHHC2 ZFAND1 ZFAND2B ZFAND6 ZFP91 ZFY ZFYVE27 ZNF143 ZNF24 ZNF276 ZNF485 ZNF524 ZNF740 ZNFX1 ZPR1 ZWILCH ZYG11B

Column: mmc9.xlsx-Transcriptomics_and_proteomics-Orthologus_and_unique_proteins_in_Human_and_Mouse_neutrophils_in_accordance_to_transcriptomics_data
Genes (116): ACSL1 ACTB ACTR3 ALDOA ALOX5AP AMPD2 ANXA1 ARHGAP9 ARHGDIB ARPC2 ARPC3 ARRB2 BASP1 C5AR1 CAMP CAP1 CASP4 CD63 CDC42 CKLF CLEC4D CSF3R CXCR1 CXCR2 EFHD2 EVI2B FCGR2A FCGR3A FCGR3B FLOT2 FPR1 FTH1 GABARAP GCA GLUL GMFG GNB2 GPI GPSM3 GSR HCLS1 HLA-A HLA-B HLA-C HLA-E HNRNPC HP ICAM3 IL1B ITGAM ITGAX LCP1 LCP2 LILRB3 LITAF LSP1 LTF LYN MAX MBOAT7 MCL1 MMP25 MMP8 MMP9 MNDA MXD1 MYL12B MYO1F NAMPT NCF1 NCF4 OSTF1 PFN1 PGD PGK1 PGLYRP1 PILRA PKM PRDX5 PTPN6 PYGL RETNLB RHOG RNASET2 S100A11 S100A12 S100P SAMHD1 SDCBP SELL SHKBP1 SLC2A3 SLC44A2 SLPI SOD2 SPI1 SRGN TAGLN2 TALDO1 TCIRG1 THEMIS2 TKT TMSB4Y TNFAIP2 TNFRSF10C TPM3 TREM1 TXN UBE2D3 USP15 VASP VMP1 VNN2 VSIR XPO6 ZYX

Column: mmc10.xlsx-Human_copynumber-Unnamed_8
Genes (2394): A1BG A2M AAMDC AARS1 ABCE1 ABCF1 ABCF3 ABHD14B ABHD5 ABI1 ABR ABRACL ABRAXAS2 ACAA1 ACAA2 ACAD9 ACADM ACADVL ACAP1 ACAP2 ACAT1 ACAT2 ACIN1 ACLY ACO1 ACO2 ACOT9 ACOX1 ACP1 ACP2 ACP3 ACSL1 ACSL3 ACSS1 ACSS2 ACTA2 ACTB ACTBL2 ACTG1 ACTL6A ACTN1 ACTN2 ACTN4 ACTR10 ACTR1A ACTR1B ACTR2 ACTR3 ACYP1 ADA ADA2 ADAM10 ADAM19 ADAM8 ADAR ADD1 ADD3 ADGRE2 ADGRE3 ADGRE5 ADGRG3 ADH5 ADISSP ADK ADPGK ADRM1 ADSL ADSS2 AFM AGA AGAP2 AGFG1 AGL AGO1 AGPAT2 AGPS AGT AGTPBP1 AGTRAP AHCY AHCYL1 AHSA1 AHSG AIF1 AIFM1 AIMP1 AIP AK2 AK3 AKAP13 AKR1A1 AKR1B1 AKR1C3 AKR7A2 ALAD ALB ALDH16A1 ALDH2 ALDH3A2 ALDH3B1 ALDH4A1 ALDH6A1 ALDH9A1 ALDOA ALDOC ALG2 ALG5 ALOX5 ALOX5AP ALPL ALYREF AMBP AMPD2 AMPD3 AMY2A ANKFY1 ANKRD13A ANKRD44 ANO6 ANP32A ANP32B ANP32E ANPEP ANTXR2 ANXA1 ANXA11 ANXA2 ANXA3 ANXA4 ANXA5 ANXA6 ANXA7 AOAH AP1B1 AP1G1 AP1G2 AP1M1 AP1S2 AP2A1 AP2A2 AP2B1 AP2M1 AP2S1 AP3B1 AP3D1 AP3M1 APAF1 APBB1IP APCS APEH APEX1 API5 APIP APMAP APOA1 APOA2 APOA4 APOB APOBR APOC1 APOC3 APOD APOE APOH APOL2 APPL1 APRT ARAF ARAP1 ARAP2 ARCN1 ARF3 ARF4 ARF5 ARF6 ARFGEF2 ARFIP1 ARG1 ARGLU1 ARHGAP1 ARHGAP15 ARHGAP18 ARHGAP25 ARHGAP26 ARHGAP27 ARHGAP30 ARHGAP4 ARHGAP45 ARHGAP9 ARHGDIA ARHGDIB ARHGEF1 ARHGEF18 ARHGEF2 ARHGEF6 ARID3A ARL1 ARL2 ARL3 ARL6IP5 ARL8A ARL8B ARPC1A ARPC1B ARPC2 ARPC3 ARPC4 ARPC5 ARPC5L ARRB1 ARRB2 ARRDC1 ARSA ARSB ASAH1 ASAP1 ASH2L ASL ASRGL1 ATAD3B ATG3 ATG5 ATG7 ATIC ATL3 ATOX1 ATP11A ATP11B ATP13A1 ATP1A1 ATP1B3 ATP2A2 ATP2A3 ATP2B4 ATP5F1A ATP5F1B ATP5F1C ATP5F1E ATP5IF1 ATP5ME ATP5MF ATP5MG ATP5MK ATP5PB ATP5PD ATP5PO ATP6AP1 ATP6V0A1 ATP6V0D1 ATP6V1A ATP6V1B2 ATP6V1C1 ATP6V1D ATP6V1E1 ATP6V1F ATP6V1G1 ATP6V1H ATP8A1 AZGP1 AZU1 B2M BACC1 BAG6 BASP1 BAX BAZ1B BCAP31 BCL10 BCL2L11 BCLAF1 BICD2 BID BIN2 BKGD BLMH BLOC1S2 BLOC1S5 BLVRA BLVRB BMX BOLA2B BORCS6 BPI BPNT1 BRI3BP BROX BSG BST1 BTD BTK BUB3 BZW1 BZW2 C11orf68 C19orf38 C1QC C1S C3 C4A C4BPA C5AR1 C6 C7 C7orf25 C9 CA2 CA4 CAB39 CACYBP CAD CALM1 CALR CAMK1D CAMK2G CAMKK2 CAMP CAND1 CANX CAP1 CAPG CAPN1 CAPN2 CAPN7 CAPNS1 CAPRIN1 CAPZA1 CAPZA2 CAPZB CARD16 CARD9 CARS1 CARS2 CASP1 CASP14 CASP3 CASP4 CASP8 CAST CAT CBFB CBL CBR1 CBX1 CBX3 CCAR1 CCAR2 CCDC22 CCDC47 CCDC88B CCDC93 CCS CCT2 CCT3 CCT4 CCT5 CCT6A CCT7 CCT8 CD101 CD14 CD177 CD300A CD300LF CD302 CD33 CD37 CD38 CD44 CD47 CD48 CD53 CD55 CD58 CD59 CD5L CD63 CD82 CD93 CDA CDC37 CDC42 CDC50A CDC5L CDK11B CDKN2AIP CDSN CDV3 CEACAM1 CEACAM6 CEACAM8 CEBPB CELF2 CEMIP2 CENPC CEPT1 CERT1 CFB CFD CFH CFL1 CFP CGGBP1 CHCHD3 CHD4 CHI3L1 CHIT1 CHMP1A CHMP1B CHMP2A CHMP4B CHMP5 CHMP6 CHORDC1 CHP1 CHUK CIAO1 CIB1 CISD2 CKAP4 CKAP5 CLC CLEC12A CLEC4A CLEC4D CLEC5A CLIC1 CLIC4 CLINT1 CLIP1 CLTA CLTB CLTC CLU CMPK1 CNBP CNDP2 CNKSR3 CNN2 CNOT1 CNP CNPY2 CNPY3 COASY COMMD1 COMMD2 COMT COPA COPB1 COPB2 COPE COPG1 COPG2 COPS2 COPS3 COPS4 COPS6 COPS7B COPZ1 COQ6 CORO1A CORO1B CORO1C CORO2A CORO7 COTL1 COX4I1 COX5A COX5B COX6B1 COX6C COX7A2 COX7C CP CPNE1 CPNE2 CPNE3 CPOX CPPED1 CPQ CPSF1 CPSF6 CPSF7 CPT1A CPT2 CR1 CRACR2A CREB1 CRISP3 CRISPLD2 CRKL CRLF3 CRYBG1 CRYZ CS CSDE1 CSE1L CSF3R CSK CSNK2A1 CSNK2A2 CSRP1 CST3 CST7 CSTA CSTB CSTF3 CTBP2 CTBS CTCF CTNNBL1 CTPS1 CTPS2 CTSA CTSB CTSC CTSD CTSG CTSH CTSS CTSZ CUL2 CUL3 CUL4B CUL5 CUTA CUTC CUX1 CXCR1 CXCR2 CXorf38 CYB5B CYB5R1 CYB5R3 CYBA CYBB CYBRD1 CYC1 CYCS CYFIP1 CYFIP2 CYP4F3 CYRIB CYTH1 CYTH4 CZIB DAD1 DAP DARS1 DARS2 DAZAP1 DBI DBNL DBR1 DCAF11 DCD DCPH1 DCPS DCTN1 DCTN2 DCTN3 DCTN4 DCXR DDAH1 DDAH2 DDB1 DDI2 DDOST DDTL DDX1 DDX17 DDX19A DDX21 DDX23 DDX39A DDX39B DDX3X DDX42 DDX46 DDX5 DDX6 DECR1 DEF6 DEFA1B DEFA4 DEK DENND3 DENND4B DERA DGKA DHCR7 DHRS4 DHRS7 DHX15 DHX9 DIAPH1 DIAPH2 DIP2B DKC1 DLAT DLD DLG1 DLST DNAJA2 DNAJB1 DNAJB11 DNAJB6 DNAJC13 DNAJC3 DNAJC5 DNAJC8 DNAJC9 DNM1L DNM2 DOCK11 DOCK2 DOCK5 DOCK8 DOK3 DOP1B DPM1 DPP3 DPP7 DPP8 DPP9 DPYD DPYSL2 DRAP1 DRG1 DRG2 DSC1 DSG1 DSP DTYMK DYNC1H1 DYNC1I2 DYNC1LI1 DYNLRB2 DYRK1A DYSF ECH1 ECHDC1 ECHS1 ECI1 EDF1 EEA1 EEF1A1 EEF1B2 EEF1D EEF1E1 EEF1G EEF2 EEPD1 EFHD2 EFL1 EFTUD2 EHD1 EHD4 EIF1AX EIF2AK2 EIF2B1 EIF2S1 EIF2S2 EIF2S3 EIF3A EIF3B EIF3CL EIF3D EIF3E EIF3H EIF3I EIF3J EIF3L EIF4A1 EIF4A2 EIF4A3 EIF4B EIF4E EIF4G1 EIF4G2 EIF4H EIF5 EIF5A EIF5B EIF6 ELANE ELAVL1 ELMO1 ELMO2 ELMOD2 ELOB ELOC ELOVL1 EMB EMC2 EML2 EML3 EML4 ENO1 ENOPH1 ENPP4 ENTPD1 ENY2 EP300 EPDR1 EPHX1 EPRS1 EPS15 EPS15L1 EPX ERAP1 ERLIN1 ERLIN2 ERO1A ERP29 ERP44 ESD ESYT1 ESYT2 ETF1 ETFA ETFB ETFDH ETHE1 EVI2B EWSR1 EXOC1 EXOC2 EXOC3 EXOC4 EXOC6 EXOC7 EZR F11R F2 FABP5 FAF2 FAH FAM107B FAM114A2 FARSA FARSB FASN FAU FBL FBP1 FBP2 FBXO6 FCAR FCER1G FCGR1A FCGR2A FCGR3A FCGR3B FCGRT FCN1 FDPS FEN1 FERMT3 FES FGA FGB FGD3 FGFR1OP2 FGG FGL2 FGR FH FHIP1B FHIP2A FHL3 FIS1 FKBP15 FKBP1A FKBP2 FKBP3 FKBP4 FKBP5 FKBP8 FLII FLNA FLNC FLOT1 FLOT2 FMNL1 FN1 FN3KRP FNBP1 FNTB FPR1 FRYL FTH1 FTL FUBP1 FUCA1 FUCA2 FUS FYB1 G6PD GAA GABARAP GABARAPL2 GABPA GAK GALC GALK1 GALM GALNS GALNT1 GALNT7 GALT GANAB GAPDH GAPVD1 GAR1 GARS1 GART GBA1 GBE1 GC GCA GCHFR GCLC GCLM GDAP2 GDI1 GDI2 GET3 GFPT1 GFUS GGA1 GGCT GGH GGPS1 GGT1 GIMAP4 GIT2 GK GLA GLB1 GLIPR2 GLO1 GLOD4 GLRX GLRX3 GLTP GLUD1 GLYR1 GM2A GMDS GMFB GMFG GMIP GMPPA GMPPB GMPR2 GMPS GNA13 GNAI2 GNAI3 GNAQ GNAS GNB1 GNB2 GNG2 GNG5 GNPDA1 GNS GOLGA7 GORASP2 GOT1 GOT2 GPAT3 GPCPD1 GPD1L GPD2 GPI GPR84 GPS1 GPX1 GPX4 GRAMD4 GRB2 GRHPR GRIPAP1 GRK2 GRK6 GRN GSN GSPT1 GSR GSS GSTK1 GSTM3 GSTO1 GSTP1 GTPBP1 GUSB GYG1 GYS1 H1-0 H1-10 H1-2 H1-3 H1-4 H1-5 H2AC17 H2AC21 H2AC8 H2AZ1 H2BC11 H2BC17 H2BC5 H3-7 H3C12 H4C16 H6PD HADH HADHA HADHB HAGH HARS1 HBA2 HBB HBD HBS1L HCFC1 HCK HCLS1 HDAC1 HDDC2 HDGF HDGFL2 HDHD2 HDLBP HEBP1 HEBP2 HEXA HEXB HFE HGS HIBCH HIGD1A HINT1 HINT3 HIP1 HK1 HK2 HK3 HLA-A HLA-B HLA-C HM13 HMGA1 HMGB1 HMGB2 HMGB3 HMGN1 HMGN2 HNRNPA0 HNRNPA1 HNRNPA2B1 HNRNPA3 HNRNPAB HNRNPC HNRNPD HNRNPF HNRNPH1 HNRNPH3 HNRNPK HNRNPL HNRNPLL HNRNPM HNRNPR HNRNPU HNRNPUL1 HNRNPUL2 HOOK3 HP HP1BP3 HPCAL1 HPRT1 HPX HRG HS1BP3 HSD17B11 HSD17B12 HSD17B4 HSDL2 HSP90AA1 HSP90AB1 HSP90B1 HSPA1A HSPA4 HSPA4L HSPA5 HSPA8 HSPA9 HSPD1 HSPE1 HSPH1 HTATIP2 HTATSF1 HUWE1 HVCN1 HYOU1 IAH1 IARS1 IARS2 ICAM1 ICAM3 IDH1 IDH2 IDH3A IFI16 IFI35 IFIT3 IFT27 IGF2BP2 IGF2R IGSF6 IKBKB IKBKG IL16 IL18 IL18R1 IL1RAP ILF2 ILF3 ILK IMMT IMPA1 IMPA2 IMPDH1 IMPDH2 INPP1 INPP5D IPO7 IQGAP1 IQGAP2 IQSEC1 IRAK3 IRAK4 ISG20 ISOC1 IST1 ITGAL ITGAM ITGAX ITGB1 ITGB2 ITIH1 ITIH2 ITIH4 ITSN2 IVD JAK1 JCHAIN JPT1 JUP KARS1 KBTBD11 KCNAB2 KCTD12 KGD4 KHDRBS1 KHSRP KIF13A KIF13B KIF1B KIF2A KIF5B KLC1 KNG1 KPNA1 KPNA4 KPNB1 KPRP LACTB LAIR1 LAMP1 LAMP2 LAMTOR4 LAMTOR5 LANCL1 LAP3 LARS1 LASP1 LAT2 LBR LCLAT1 LCN1 LCN2 LCP1 LCP2 LDHA LDHB LGALS1 LGALS3 LGALS3BP LGALSL LHPP LIG3 LILRA1 LILRA2 LILRA3 LILRA6 LILRB2 LILRB3 LIMD2 LIMS1 LIPE LITAF LMAN1 LMAN2 LMNB1 LMNB2 LMTK2 LNPK LOC102724023 LONP1 LPCAT1 LPCAT2 LPGAT1 LRBA LRCH4 LRG1 LRPAP1 LRRC25 LRRC40 LRRC57 LRRC59 LRRFIP1 LRRK2 LSM3 LSM6 LSM7 LSM8 LSP1 LST1 LTA4H LTB4R LTF LUC7L2 LXN LY75 LYN LYPLA1 LYPLAL1 LYZ M6PR MACROH2A1 MAGOHB MAN2B1 MANBA MANF MAP1LC3B2 MAP1S MAP2K1 MAP2K2 MAP2K3 MAP3K2 MAP4K4 MAPK1 MAPK14 MAPK3 MAPKAPK2 MAPKAPK3 MAPRE1 MARCKS MARCKSL1 MARK2 MARK3 MARS1 MAST3 MAT2A MAT2B MATR3 MAX MBNL2 MBOAT7 MCCC1 MCEMP1 MCTP2 MCTS1 MCU MDH1 MDH2 MDP1 ME2 MECP2 MEFV MEMO1 MGAM MGAT1 MGST2 MICAL1 MICU1 MIEN1 MIF MINDY1 MIX23 MLEC MLKL MME MMP25 MMP8 MMP9 MNDA MOB1B MOB2 MOB4 MOGS MOSPD2 MPDU1 MPG MPO MPP1 MPST MRE11 MSN MSRA MSRB1 MSRB3 MT-CO2 MTA2 MTAP MTCH2 MTHFD1 MTHFS MTMR3 MTMR6 MTPN MVP MX2 MYADM MYCBP MYCBP2 MYDGF MYH11 MYH9 MYL12B MYL6 MYO18A MYO1E MYO1F MYO1G MYO5A MYO9B N4BP1 NAA15 NACA NADK NADK2 NADSYN1 NAE1 NAGA NAGK NAMPT NAP1L4 NAPA NAPRT NARS1 NBEAL2 NCBP1 NCF1 NCF2 NCF4 NCK1 NCKAP1L NCSTN NDUFA13 NDUFA2 NDUFB11 NDUFB3 NDUFB4 NDUFB6 NDUFB7 NDUFS1 NDUFV1 NDUFV2 NECAP2 NEDD4 NEDD8 NEK7 NEK9 NFE2 NFIC NFKB1 NFYC NHERF1 NHLRC2 NHP2 NIBAN1 NIPSNAP2 NIPSNAP3A NIT1 NIT2 NLRC4 NLRX1 NME1 NME2 NMI NMNAT1 NMT1 NNT NOMO3 NONO NPC2 NPEPPS NPLOC4 NPM1 NPTN NQO2 NRAS NRBF2 NRDC NRF1 NSF NSFL1C NSUN2 NT5C2 NT5C3A NT5DC1 NUCB1 NUCLEOLIN NUDC NUDT19 NUDT2 NUDT21 NUDT3 NUDT4 NUDT5 NUMA1 NUMB NUP155 NUP205 NUP210 NUP214 NUP43 NUP50 NUP54 NUP58 NUP88 NUP93 NUTF2 NXF1 OGA OGDH OGFR OGFRL1 OGT OLA1 OLFM4 OLR1 OPA1 OPLAH ORM1 OSBP OSBPL1A OSBPL2 OSBPL8 OSGEP OSTF1 OTUB1 OTULIN OTULINL OVCA2 OXSR1 P2RX1 P2RY13 P4HB PA2G4 PAAF1 PABPC1 PABPC4 PABPN1 PACS1 PACSIN2 PADI2 PADI4 PAFAH1B1 PAFAH1B2 PAFAH1B3 PAICS PAK1 PAK2 PAPSS1 PAPSS2 PARK7 PARP1 PARP10 PARP12 PARP16 PARP4 PARP8 PARVG PAXX PBDC1 PBXIP1 PCBD1 PCBP1 PCBP2 PCBP3 PCMT1 PCNA PCYOX1 PCYOX1L PCYT2 PDCD10 PDCD6 PDCD6IP PDHA1 PDIA3 PDIA4 PDIA5 PDIA6 PDK3 PDLIM2 PDLIM5 PDLIM7 PDPK1 PDS5A PDS5B PDXK PDXP PEBP1 PECAM1 PEF1 PELO PEPD PEX11B PFAS PFDN2 PFDN5 PFDN6 PFKFB2 PFKFB3 PFKFB4 PFKL PFN1 PGAM1 PGD PGGT1B PGK1 PGLS PGLYRP1 PGM1 PGM2 PGM2L1 PGP PGRMC2 PHB1 PHB2 PHF2 PHF5A PHGDH PHKA2 PHKB PHKG2 PHPT1 PICALM PIGT PIK3AP1 PIK3C3 PIK3CD PIK3CG PIK3R1 PILRA PIN4 PIP4K2A PIP4K2C PIP4P2 PITHD1 PITPNA PITPNB PITPNM1 PKM PKN1 PLA2G4A PLAA PLAU PLAUR PLBD1 PLCB2 PLCD1 PLCG2 PLD1 PLD3 PLEC PLEK PLEKHO2 PLG PLIN3 PLP2 PLPBP PLSCR1 PLXNC1 PML PMM2 PNKP PNN PNP PNPO POLR2A POLR2B POLR2E POLR2G PON1 POR PPA1 PPA2 PPCS PPIA PPIB PPID PPIH PPIP5K2 PPM1A PPM1B PPM1F PPM1G PPP1CA PPP1CB PPP1R12A PPP1R12C PPP1R18 PPP1R21 PPP1R3D PPP1R7 PPP1R9B PPP2CA PPP2CB PPP2R1A PPP2R2A PPP2R5A PPP3CA PPP3CB PPP4C PPP5C PPP6C PPP6R1 PPWD1 PRAF2 PRAM1 PRCP PRDX1 PRDX2 PRDX3 PRDX4 PRDX5 PRDX6 PREB PREP PREX1 PRF1 PRG2 PRG3 PRKAA1 PRKAB2 PRKACA PRKAG1 PRKAR1A PRKAR2A PRKCB PRKCD PRKCSH PRKDC PRPF19 PRPF40A PRPF6 PRPF8 PRPS1 PRPS2 PRPSAP1 PRPSAP2 PRRC1 PRRC2C PRSS1 PRSS3 PRSS57 PRTN3 PSAP PSAT1 PSD4 PSMA1 PSMA2 PSMA3 PSMA4 PSMA5 PSMA6 PSMA7 PSMB1 PSMB10 PSMB2 PSMB3 PSMB4 PSMB5 PSMB6 PSMB7 PSMB8 PSMB9 PSMC1 PSMC2 PSMC3 PSMC4 PSMC5 PSMC6 PSMD1 PSMD10 PSMD11 PSMD12 PSMD13 PSMD14 PSMD2 PSMD3 PSMD4 PSMD5 PSMD6 PSMD7 PSMD8 PSMD9 PSME1 PSME2 PSME3 PSPC1 PSTPIP1 PSTPIP2 PTBP1 PTBP3 PTGES3 PTGR1 PTK2B PTMA PTP4A2 PTPA PTPN1 PTPN11 PTPN12 PTPN18 PTPN23 PTPN6 PTPN7 PTPRC PTPRE PTPRJ PTTG1IP PTX3 PUF60 PURA PXN PYCARD PYGB PYGL PYM1 QARS1 QDPR QKI QPCT QSOX1 RAB10 RAB11B RAB11FIP1 RAB13 RAB14 RAB18 RAB19 RAB1A RAB1B RAB21 RAB24 RAB27A RAB2A RAB31 RAB32 RAB33A RAB35 RAB37 RAB3D RAB3GAP1 RAB3GAP2 RAB43 RAB44 RAB4B RAB5A RAB5B RAB5C RAB6A RAB7A RAB8A RAB8B RABIF RAC1 RAC2 RACK1 RAD21 RAD23A RAD23B RAD50 RAE1 RAF1 RALA RALB RALBP1 RALGAPA2 RALY RAN RANBP1 RANBP2 RANBP3 RANGAP1 RAP1A RAP1B RAP1GDS1 RAP2B RARS1 RASA2 RASAL3 RASGRP2 RASGRP4 RASSF2 RASSF5 RBBP4 RBBP5 RBM12 RBM14 RBM39 RBM8A RBMX RBP4 RBP7 RBPJ RCC1 RCC2 RCOR1 RCSD1 RDX RECQL REEP5 REL RELA RENBP REPS2 RETN RFLNB RFT1 RGL2 RGS14 RGS19 RHEB RHOA RHOF RHOG RIN3 RIPK1 RIPOR2 RMDN1 RNASE2 RNASE3 RNASEH2B RNASET2 RNF20 RNF213 RNH1 RNPEP RNPS1 RO60 ROCK1 ROCK2 RP2 RPA1 RPEL1 RPIA RPL10 RPL10A RPL11 RPL12 RPL13 RPL13A RPL14 RPL15 RPL17 RPL18 RPL18A RPL19 RPL21 RPL22 RPL23 RPL23A RPL24 RPL26 RPL27 RPL27A RPL28 RPL29 RPL3 RPL30 RPL31 RPL32 RPL34 RPL35 RPL35A RPL36 RPL38 RPL4 RPL5 RPL6 RPL7 RPL7A RPL8 RPLP0 RPLP2 RPN1 RPN2 RPRD1B RPS11 RPS12 RPS13 RPS14 RPS15 RPS15A RPS16 RPS17 RPS18 RPS19 RPS2 RPS20 RPS21 RPS23 RPS25 RPS27 RPS27A RPS29 RPS3 RPS3A RPS4X RPS5 RPS6 RPS6KA1 RPS6KA2 RPS6KA3 RPS6KA5 RPS7 RPS8 RPS9 RPSA RRAGB RRAGC RRBP1 RRP1 RSU1 RTCA RTCB RTF1 RTN3 RTN4 RUFY1 RUVBL1 RUVBL2 S100A11 S100A12 S100A4 S100A6 S100A7 S100A8 S100A9 S100P SACM1L SAFB SAFB2 SAMD9 SAMD9L SAMHD1 SAP18 SAR1A SARNP SARS1 SASH3 SCAMP2 SCCPDH SCFD1 SCP2 SCRN1 SDCBP SDF2L1 SDHA SDHB SEC11A SEC13 SEC22B SEC23A SEC31A SELENOF SELL SEMA4A SEPHS1 SEPTIN1 SEPTIN11 SEPTIN2 SEPTIN5 SEPTIN6 SEPTIN7 SEPTIN9 SERBP1 SERPINA1 SERPINA3 SERPINA4 SERPINB1 SERPINB10 SERPINB12 SERPINB6 SERPINB8 SERPINB9 SERPINC1 SERPIND1 SERPINF2 SERPING1 SET SETD3 SF1 SF3A1 SF3A3 SF3B1 SF3B2 SF3B3 SFPQ SFXN1 SGPL1 SGTA SGTB SH3BGRL SH3BGRL3 SH3BP1 SH3GL1 SH3GLB1 SH3KBP1 SHKBP1 SHMT1 SIGLEC14 SIGLEC5 SIGLEC9 SIPA1 SIRPA SIRPB1 SIRPB2 SKAP2 SKIC3 SKIC8 SKP1 SLC12A6 SLC15A4 SLC16A3 SLC25A1 SLC25A10 SLC25A11 SLC25A12 SLC25A20 SLC25A24 SLC25A3 SLC25A40 SLC25A5 SLC25A6 SLC27A2 SLC27A3 SLC2A3 SLC30A7 SLC35A5 SLC44A1 SLC44A2 SLC75A1 SLCO4C1 SLK SLMAP SLPI SLTM SMAP2 SMARCA4 SMARCA5 SMARCC2 SMARCE1 SMC1A SMC3 SMCHD1 SMIM24 SMU1 SNAP23 SNAPIN SND1 SNRNP200 SNRNP40 SNRNP70 SNRPA SNRPA1 SNRPB SNRPB2 SNRPD1 SNRPD2 SNRPD3 SNRPE SNU13 SNX1 SNX12 SNX2 SNX27 SNX3 SNX5 SNX6 SOD1 SOD2 SORD SORL1 SP100 SPAG9 SPCS2 SPCS3 SPG21 SPN SPNS1 SPPL2A SPTAN1 SPTBN1 SQOR SQSTM1 SRGN SRI SRM SRP14 SRP19 SRP54 SRP72 SRP9 SRPK2 SRPRA SRPRB SRRT SRSF1 SRSF11 SRSF2 SRSF3 SRSF4 SRSF6 SRSF7 SRSF9 SSB SSBP1 SSH3 SSR1 SSRP1 ST13 STAG1 STAG2 STAMBP STAT1 STAT3 STAT5B STAT6 STBD1 STEAP4 STIM1 STING1 STIP1 STK10 STK24 STK26 STK38 STK4 STMN1 STOM STRAP STRN STRN3 STT3A STT3B STX11 STX3 STX4 STX7 STXBP2 STXBP3 STXBP5 SUB1 SUCLA2 SUCLG1 SUCLG2 SUGT1 SULT1A1 SULT1B1 SUMO1 SUMO2 SUMO3 SUN2 SUPT16H SUPT5H SUPT6H SVIL SVIP SWAP70 SYK SYNCRIP SYNE1 SYNE2 SYNGR1 SYNGR2 SYNJ1 SYPL1 SYTL1 TACC3 TAF1 TAF15 TAGLN2 TALDO1 TAOK1 TAOK3 TAP1 TAP2 TAPBP TARDBP TARS1 TBC1D1 TBC1D15 TBC1D23 TBC1D2B TBC1D9B TBCA TBCB TBK1 TBL1XR1 TBXAS1 TCEA1 TCERG1 TCIRG1 TCN1 TCP1 TES TF TFAM TFG TGFB1 TGFBRAP1 THEMIS2 THOC6 THOP1 THRAP3 THYN1 TIAL1 TIMM10 TIMM13 TIMM9 TIMP1 TIMP2 TIPE2 TIPRL TKFC TKT TLN1 TLR2 TLR8 TM9SF2 TM9SF3 TMA7 TMC6 TMC8 TMCO1 TMED10 TMED7 TMED8 TMED9 TMEM109 TMEM120A TMEM205 TMEM33 TMEM43 TMEM63A TMOD3 TMPO TMSB10 TMSB4X TMT1A TMX1 TNFAIP2 TNFAIP6 TNFAIP8 TNFRSF10C TNFRSF1B TNFSF10 TNIP1 TNPO1 TOLLIP TOM1 TOP1 TOP2B TOR1A TOR1AIP1 TOR4A TP53I11 TP53I3 TP53RK TPD52L2 TPI1 TPM1 TPM3 TPM4 TPP1 TPP2 TPR TPT1 TRA2A TRA2B TRADD TRAF3IP3 TRAPPC1 TRAPPC11 TRAPPC12 TRAPPC3 TRAPPC4 TRAPPC5 TRIM21 TRIM25 TRIM28 TRIM38 TRNT1 TSG101 TSLIG3B TSN TSNAX TSPAN14 TSPAN2 TSPO TST TSTD1 TTC1 TTLL12 TTR TUBA1B TUBA4A TUBB TUBB4B TUBG1 TUFM TWF2 TXN TXNDC17 TXNDC5 TXNIP TXNL1 TXNRD1 TYMP U2AF1 U2AF2 UBA1 UBA2 UBA3 UBA5 UBA6 UBA7 UBASH3B UBB UBE2D3 UBE2I UBE2K UBE2L3 UBE2M UBE2N UBE2O UBE2R2 UBE2V1 UBE2V2 UBE3C UBE4A UBL5 UBQLN1 UBQLN2 UBR4 UBXN1 UBXN4 UCHL3 UCHL5 UFC1 UFD1 UFL1 UFM1 UGDH UGGT1 UGP2 UNC119B UNC13D UNC45A UPF1 UPF2 UPP1 UQCR10 UQCRB UQCRC1 UQCRC2 UQCRFS1 UQCRH UQCRQ USO1 USP14 USP15 USP3 USP4 USP5 USP7 USP9X UTRN VAMP3 VAMP7 VAMP8 VAPA VAPB VARS1 VASP VAT1 VAV1 VBP1 VCL VCP VCPIP1 VDAC1 VDAC2 VDAC3 VIM VKORC1 VNN1 VNN2 VPS11 VPS16 VPS18 VPS26A VPS26B VPS29 VPS33A VPS33B VPS35 VPS35L VPS39 VPS41 VPS4A VPS4B VPS53 VRK1 VRK3 VSIR VTI1B VTN WARS1 WAS WASHC2A WASHC4 WASHC5 WBP2 WDFY1 WDFY4 WDR1 WDR11 WDR26 WDR44 WDR5 WDR77 WDR82 WDR91 WIPF1 WIPI1 WNK1 WWP2 XAB2 XPNPEP1 XPO1 XPO7 XPOT XRCC1 XRCC4 XRCC5 XRCC6 XRN2 YARS1 YBX1 YKT6 YTHDF3 YWHAB YWHAE YWHAG YWHAH YWHAQ YWHAZ ZC3H15 ZC3HAV1 ZFR ZMPSTE24 ZNF207 ZNF22 ZNF787 ZYX ZZEF1

Column: mmc12.xlsx-Group_enriched_proteins-Unnamed_1
Genes (64): ABCA13 ACSF3 AHCTF1 APLP2 APP AQP9 BAG1 BTD C1RL CA1 CHD1 CISD1 CRELD1 DCTN6 DHX8 DNASE2 ENDOD1 EPHB4 FHL1 GBP2 GCHFR GPR132 GRAMD1A GZMA GZMK HGF IAH1 IGF1R LAMTOR2 MILR1 MZB1 OAS2 ORAI2 ORM2 PAPSS1 PARP1 PHACTR2 PIP4K2B PLXDC2 POFUT1 PPBP PRF1 PRNP PROK2 PRUNE2 PSIP1 PSMG2 RCOR1 RILPL1 RNASE6 SELENOP SEMA4A SEMA4D SIAE SLC17A5 SPARC SPINT2 STEEP1 SYNE3 TGOLN2 TNFSF13 TOMM20 VPS25 VWF

Column: mmc12.xlsx-Group_enriched_proteins-Unnamed_7
Genes (368): AACS ABAT ABCC2 ABCD3 ABCE1 ABCF3 ABHD12 ABHD5 ABRAXAS1 ACADS ACADSB ACTR10 ADA ADPRS AFDN AHNAK AKR1C1 ALG11 ALG2 AMY2A ANP32E AP3D1 AP3S1 APOC1 APOE APOL1 APOO APOOL APPL2 ARFIP1 ARID3A ARMH3 ARSD ASPH ATM ATP2B1 ATP5PF ATP6V1F AUP1 B4GALT1 BAZ1B BCKDHA BDH1 BICD2 BLOC1S1 BTF3 BUD31 C1QC C1R C1S C7 C8B CACYBP CAMK2D CARD16 CCDC6 CDK5 CDK5RAP3 CEBPD CEP128 CFHR1 CHST11 CIAPIN1 CIRBP CKMT1B CLEC2B CNOT1 CNOT9 COLGALT1 COPS6 CPB2 CPVL CRNKL1 CRYZL1 CTBP2 CTR9 CUL2 CUL4B CUTC CWF19L1 CXCL6 CYSTM1 CYTH3 DBR1 DCPH1 DNAJC19 DNAJC2 DPF2 DUSP22 DUT EEF1E1 EHBP1L1 EIF2A EIF3M EIF4A2 EIF4G1 EMC8 ENOPH1 ENOSF1 ENY2 EPS15L1 EXOC5 EXOC8 F12 F9 FAHD1 FBLN1 FBP2 FCGBP FCHO2 FHIP1B FNTB FUCA2 GADD45GIP1 GALT GAR1 GCDH GGPS1 GMPS GNA15 GNL1 GOLGB1 GPLD1 GPS1 GPX3 GSTM1 GTF3C5 HABP2 HACD2 HACL1 HDAC4 HDAC6 HDHD5 HECTD1 HERC1 HIGD1A HIP1R HLA-DRA HLA-DRB1 HLA-DRB5 HMGCL HMGN4 HSPA2 HSPA6 ICA1 IDH3B IFT27 INPP1 INPP4A IPO5 IPO7 ISG15 ISG20 ITPA JAK2 JUNB KDM1A KDM1B KEAP1 KIF21B KRT34 KRT36 KRT85 KRTAP13-2 LARS2 LGALS3BP LRBA LRRC40 LSM1 LSM2 MACROH2A2 MAD1L1 MAP2K4 MAP3K3 MAP7D1 MAPK13 MAPK3 MAPRE2 MAT2A MCCC2 MCEE MED18 MFN2 MGAT2 MGST1 MINDY1 MMS19 MON2 MPPE1 MROH1 MRPL12 MRPL47 MSH2 MTMR1 MVD N4BP1 NAPG NATD1 NAXE NBN NCEH1 NCLN NDRG1 NDUFS7 NFIC NHLRC3 NIF3L1 NPC1 NPEPL1 NRDC NT5DC1 NTAN1 NUP133 NUP188 NUP43 NUP62 OAS3 OCIAD1 OGT OXSM PARP12 PARP9 PCDHB2 PDCD4 PDE4DIP PDZD8 PFAS PGM3 PGRMC1 PIGK PIGS PIN1 PIP PLD3 PMPCA POC5 POLB POLR2F PPFIA1 PPIE PPP1R21 PPP2R5E PPP3CB PPT1 PRMT5 PSAT1 PSMD10 PSMF1 PTER PTPN9 PZP QPCTL RAB12 RAB4A RABGEF1 RABL3 RABL6 RASA1 RBM47 RCN1 REPS1 REPS2 RFC4 RGL2 RGS19 RICTOR RNF123 RPL36AL RPL37 RPS10 RPS27 RPS6KB2 RPTOR S100A10 SBDS SCFD2 SCRIB SCYL1 SEC23B SEC24B SEC24C SEC61G SELENOH SERPINA4 SERPINA5 SERPINB2 SERPIND1 SERPINF1 SERPINF2 SF3B4 SGTA SGTB SH3GLB2 SIDT2 SKIC2 SLC12A9 SLC25A10 SLC36A1 SLC3A2 SLC4A2 SMAP1 SMIM24 SNAP29 SNAPIN SNX9 SP1 SPCS1 SRM SRP19 SRPRB STAG1 STAM2 STARD5 STK17B STX12 STX8 SUDS3 SUMF1 TACC3 TAX1BP3 TBC1D10B TBC1D17 TBC1D9B TECR TFRC THEM6 TIMM10 TIMM13 TIMM50 TIMM9 TK2 TLR1 TMBIM6 TMED3 TMEM165 TP53I3 TPMT TRADD TRAP1 TRAPPC11 TRAPPC12 TRAPPC6B TRAPPC8 TRIM56 TWF1 TXNDC9 TYK2 UBA3 UBL3 UGDH UPF3B UQCRH USE1 USP8 VCPIP1 VMA12 VPS26C VPS51 VPS53 VRK3 VTI1B WBP11 WDR33 WDR70 WLS YOD1 ZG16B ZW10
